Paper: PMC10519956 (part 2 of 2)
Gene lists read by software from the paper's tables and supplementary files (Rummagene). Names were converted to human gene symbols, whatever the organism studied; row order is not kept.

Column: 41467_2023_41670_MOESM8_ESM.xlsx-Thyroid_Poorly_Differentiated-MSK-MET_CHILDREN
Caption: to the Pan-Cancer Atlas32 and the MSK-MET41 datasets, considering a total of more than 3**5**  Supplementary Data 5
Genes (8): ATM, BRAF, EIF1AX, MDC1, NRAS, PIK3CA, PTEN, RBM10

Column: 41467_2023_41670_MOESM8_ESM.xlsx-Upper_Tract_Urothelial-MSK-MET_CHILDREN
Caption: to the Pan-Cancer Atlas32 and the MSK-MET41 datasets, considering a total of more than 3**5**  Supplementary Data 5
Genes (11): CREBBP, FAT1, HRAS, KDM6A, KMT2C, KMT2D, PIK3CA, PTPRT, SMARCA4, TERT, ZFHX3

Column: 41467_2023_41670_MOESM8_ESM.xlsx-Uterine_Carcinosarcoma-MSK-MET_PARENTS
Caption: to the Pan-Cancer Atlas32 and the MSK-MET41 datasets, considering a total of more than 3**5**  Supplementary Data 5
Genes (5): FGFR2, PIK3CA, PPP2R1A, PTEN, TP53

Column: 41467_2023_41670_MOESM8_ESM.xlsx-Uterine_Carcinosarcoma-MSK-MET_CHILDREN
Caption: to the Pan-Cancer Atlas32 and the MSK-MET41 datasets, considering a total of more than 3**5**  Supplementary Data 5
Genes (5): FAT1, FBXW7, NOTCH4, RB1, TP53

Column: 41467_2023_41670_MOESM8_ESM.xlsx-Uterine_Endometrioid-MSK-MET_PARENTS
Caption: to the Pan-Cancer Atlas32 and the MSK-MET41 datasets, considering a total of more than 3**5**  Supplementary Data 5
Genes (7): AKT1, ARID1A, FGFR2, KRAS, PIK3R1, PPP2R1A, PTEN

Column: 41467_2023_41670_MOESM8_ESM.xlsx-Uterine_Endometrioid-MSK-MET_CHILDREN
Caption: to the Pan-Cancer Atlas32 and the MSK-MET41 datasets, considering a total of more than 3**5**  Supplementary Data 5
Genes (11): BCOR, CTCF, CTNNB1, ESR1, FBXW7, KRAS, MED12, PIK3CA, PIK3R1, PPP2R1A, TP53

Column: 41467_2023_41670_MOESM8_ESM.xlsx-Uterine_Hypermutated-MSK-MET_CHILDREN
Caption: to the Pan-Cancer Atlas32 and the MSK-MET41 datasets, considering a total of more than 3**5**  Supplementary Data 5
Genes (8): ANKRD11, ATM, FAT1, FBXW7, KMT2C, KMT2D, POLE, SPEN

Column: 41467_2023_41670_MOESM8_ESM.xlsx-Uterine_Serous-MSK-MET_PARENTS
Caption: to the Pan-Cancer Atlas32 and the MSK-MET41 datasets, considering a total of more than 3**5**  Supplementary Data 5
Genes (5): ERBB2, PIK3CA, PIK3R1, PPP2R1A, SPOP

Column: 41467_2023_41670_MOESM8_ESM.xlsx-Uterine_Serous-MSK-MET_CHILDREN
Caption: to the Pan-Cancer Atlas32 and the MSK-MET41 datasets, considering a total of more than 3**5**  Supplementary Data 5
Genes (6): BRCA2, ERBB3, FBXW7, KMT2C, PPP2R1A, PTEN

Column: 41467_2023_41670_MOESM4_ESM.xlsx-AML_Tapestri-PARENT
Caption: a single-cell dataset obtained with the Tapestri Sequencing Platform for a set of myeloid disorders**1**  Supplementary Data 1
Genes (10): ASXL1, CALR, DNMT3A, IDH1, IDH2, JAK2, KIT, NPM1, SF3B1, U2AF1

Column: 41467_2023_41670_MOESM4_ESM.xlsx-AML_Tapestri-CHILD
Caption: a single-cell dataset obtained with the Tapestri Sequencing Platform for a set of myeloid disorders**1**  Supplementary Data 1
Genes (13): ASXL1, ATM, CHEK2, DNMT3A, EZH2, FLT3, KRAS, NRAS, PTPN11, RUNX1, SETBP1, TET2, WT1

Column: 41467_2023_41670_MOESM9_ESM.xlsx-PanCancerAtlas-PARENT
Caption: trends of evolution at the pan-cancer level. These results are reported in Supplementary Data **6**  Supplementary Data 6
Genes (72): ACVR2A, AKT1, ALB, AMER1, ANKRD11, APOB, ARHGAP35, ARID1A, ATM, BAP1, BCOR, BRAF, BRCA1, CACNA1A, CASP8, CDKN2A, CHD4, COL5A1, CREBBP, CTNNB1, DMD, EGFR, EP300, ERBB2, ERBB4, FAT1, FBXW7, FGFR2, FGFR3, FLNA, FOXA2, FUBP1, GNAS, IDH1, KDM5C, KDM6A, KEAP1, KIF1A, KMT2A, KMT2B, KMT2C, KMT2D, KRAS, MACF1, MECOM, NF1, NFE2L2, NIPBL, NOTCH1, NRAS, PIK3CA, PIK3CG, PIK3R1, PPP2R1A, PTEN, PTPRD, PTPRT, RB1, RNF43, ROS1, SETBP1, SOX17, SPEN, SPTA1, STAG2, STK11, TCF7L2, TGFBR2, TP53, VHL, ZBTB20, ZFHX3

Column: 41467_2023_41670_MOESM9_ESM.xlsx-PanCancerAtlas-CHILD
Caption: trends of evolution at the pan-cancer level. These results are reported in Supplementary Data **6**  Supplementary Data 6
Genes (67): ALK, AMER1, ANKRD11, APOB, ARID1A, ARID1B, ARID5B, ATM, ATRX, CASP8, CDH1, CIC, COL5A1, CTCF, CTNNB1, DMD, EPHA5, FAT1, FBXW7, FLNA, FLT4, GABRA6, GATA3, GRIN2A, HUWE1, JAK1, KDM6A, KMT2B, KMT2C, KMT2D, KRAS, MACF1, MECOM, MED12, MUC6, NF1, NIPBL, NOTCH1, NOTCH4, NSD1, PBRM1, PIK3CA, PIK3CG, PIK3R1, PLCB4, POLQ, PREX2, PTEN, PTPRD, PTPRS, PTPRT, RB1, RNF43, ROS1, SETD2, SMAD4, SPEN, SPOP, SPTA1, SPTAN1, STAG2, STK11, TAF1, TLR4, TP53, TP63, ZFHX3

Column: 41467_2023_41670_MOESM9_ESM.xlsx-MSK-MET-PARENT
Caption: trends of evolution at the pan-cancer level. These results are reported in Supplementary Data **6**  Supplementary Data 6
Genes (88): AKT1, AMER1, ANKRD11, APC, ARID1A, ARID2, ATM, ATRX, BAP1, BRAF, BRCA1, CARD11, CBFB, CDH1, CDK12, CDKN2A, CREBBP, CTNNB1, DAXX, EGFR, EIF1AX, ERBB2, ERBB3, ERBB4, ERCC2, FAT1, FBXW7, FGFR2, FGFR3, FOXA1, GATA3, GNA11, GNAS, GRIN2A, HLA-B, IDH1, JAK1, JAK2, KDM5C, KDR, KEAP1, KIT, KMT2A, KMT2B, KMT2C, KMT2D, KRAS, MAP2K4, MAP3K1, MEN1, MTOR, NF1, NFE2L2, NOTCH1, NOTCH2, NOTCH3, NRAS, NUP93, PBRM1, PIK3CA, PIK3CG, PIK3R1, PPP2R1A, PRDM1, PREX2, PTEN, PTPRD, PTPRS, PTPRT, RB1, RHOA, RNF43, ROS1, SDHA, SMAD2, SMAD4, SMARCA4, SOX9, SPOP, STK11, TBX3, TERT, TGFBR2, TP53, TSC2, U2AF1, VHL, ZFHX3

Column: 41467_2023_41670_MOESM9_ESM.xlsx-MSK-MET-CHILD
Caption: trends of evolution at the pan-cancer level. These results are reported in Supplementary Data **6**  Supplementary Data 6
Genes (98): AKT1, ANKRD11, APC, AR, ARID1A, ARID1B, ARID2, ASXL1, ATM, ATRX, BCOR, BRAF, BRCA2, CARD11, CASP8, CBFB, CDKN2A, CREBBP, CTCF, CTNNB1, DOT1L, EIF1AX, EP300, EPHA3, EPHA5, EPHB1, ERBB2, ERBB3, ERBB4, ESR1, FAT1, FBXW7, FGFR2, FLT4, FOXA1, GATA1, GATA3, GNAS, GRIN2A, HRAS, IDH1, IGF1R, IRS2, KDM5C, KDM6A, KMT2A, KMT2C, KMT2D, KRAS, MAP3K1, MAX, MDC1, MED12, MGA, MTOR, NF1, NFE2L2, NOTCH1, NOTCH2, NOTCH3, NOTCH4, NRAS, NSD1, NTRK3, PAK5, PBRM1, PDGFRA, PGR, PIK3C2G, PIK3CA, PIK3CG, PIK3R1, POLE, PPP2R1A, PREX2, PTEN, PTPRD, PTPRT, RB1, RBM10, ROS1, SETD2, SF3B1, SMAD3, SMAD4, SMARCA4, SPEN, SPOP, STK11, TCF7L2, TERT, TGFBR1, TP53, TP63, TSC1, TSC2, U2AF1, ZFHX3

Column: 41467_2023_41670_MOESM7_ESM.xlsx-Bladder_Urothelial_Carcinoma-PanCancerAtlas_PARENTS
Caption: We applied ASCETIC to the Pan-Cancer Atlas32 and the MSK-MET**4**  Supplementary Data 4
Genes (10): ARID1A, ATM, EP300, ERBB2, FGFR3, KDM6A, MACF1, PIK3CA, STAG2, TP53

Column: 41467_2023_41670_MOESM7_ESM.xlsx-Bladder_Urothelial_Carcinoma-PanCancerAtlas_CHILDREN
Caption: We applied ASCETIC to the Pan-Cancer Atlas32 and the MSK-MET**4**  Supplementary Data 4
Genes (10): ARID1A, ATM, KDM6A, KMT2C, KMT2D, MACF1, RB1, SPTAN1, STAG2, TP53

Column: 41467_2023_41670_MOESM7_ESM.xlsx-BRCA_Basal-PanCancerAtlas_PARENTS
Caption: We applied ASCETIC to the Pan-Cancer Atlas32 and the MSK-MET**4**  Supplementary Data 4
Genes (5): APOB, BRCA1, CREBBP, FBXW7, PTEN

Column: 41467_2023_41670_MOESM7_ESM.xlsx-BRCA_LumA-PanCancerAtlas_PARENTS
Caption: We applied ASCETIC to the Pan-Cancer Atlas32 and the MSK-MET**4**  Supplementary Data 4
Genes (5): AKT1, KMT2C, NF1, PIK3CA, SPTA1

Column: 41467_2023_41670_MOESM7_ESM.xlsx-BRCA_LumA-PanCancerAtlas_CHILDREN
Caption: We applied ASCETIC to the Pan-Cancer Atlas32 and the MSK-MET**4**  Supplementary Data 4
Genes (5): CDH1, DMD, GATA3, KMT2C, PIK3CA

Column: 41467_2023_41670_MOESM7_ESM.xlsx-BRCA_LumB-PanCancerAtlas_PARENTS
Caption: We applied ASCETIC to the Pan-Cancer Atlas32 and the MSK-MET**4**  Supplementary Data 4
Genes (5): DMD, PIK3CA, PTEN, SPEN, TP53

Column: 41467_2023_41670_MOESM7_ESM.xlsx-BRCA_LumB-PanCancerAtlas_CHILDREN
Caption: We applied ASCETIC to the Pan-Cancer Atlas32 and the MSK-MET**4**  Supplementary Data 4
Genes (8): APOB, ARID1A, DMD, FAT1, GATA3, HUWE1, SPEN, SPTA1

Column: 41467_2023_41670_MOESM7_ESM.xlsx-CESC_SquamousCarcinoma-PanCancerAtlas_CHILDREN
Caption: We applied ASCETIC to the Pan-Cancer Atlas32 and the MSK-MET**4**  Supplementary Data 4
Genes (5): DMD, FBXW7, FLNA, NIPBL, SPEN

Column: 41467_2023_41670_MOESM7_ESM.xlsx-COAD_CIN-PanCancerAtlas_PARENTS
Caption: We applied ASCETIC to the Pan-Cancer Atlas32 and the MSK-MET**4**  Supplementary Data 4
Genes (5): AMER1, KRAS, PIK3CA, PTPRT, TCF7L2

Column: 41467_2023_41670_MOESM7_ESM.xlsx-COAD_CIN-PanCancerAtlas_CHILDREN
Caption: We applied ASCETIC to the Pan-Cancer Atlas32 and the MSK-MET**4**  Supplementary Data 4
Genes (6): AMER1, DMD, KMT2C, PIK3CA, SMAD4, TP53

Column: 41467_2023_41670_MOESM7_ESM.xlsx-COAD_MSI-PanCancerAtlas_PARENTS
Caption: We applied ASCETIC to the Pan-Cancer Atlas32 and the MSK-MET**4**  Supplementary Data 4
Genes (6): ANKRD11, COL5A1, FAT1, KMT2D, MACF1, RNF43

Column: 41467_2023_41670_MOESM7_ESM.xlsx-COAD_MSI-PanCancerAtlas_CHILDREN
Caption: We applied ASCETIC to the Pan-Cancer Atlas32 and the MSK-MET**4**  Supplementary Data 4
Genes (6): ARID1A, ARID1B, DMD, KMT2B, KMT2C, PTPRS

Column: 41467_2023_41670_MOESM7_ESM.xlsx-READ_CIN-PanCancerAtlas_CHILDREN
Caption: We applied ASCETIC to the Pan-Cancer Atlas32 and the MSK-MET**4**  Supplementary Data 4
Genes (5): ATM, KRAS, SMAD4, SPTA1, TP53

Column: 41467_2023_41670_MOESM7_ESM.xlsx-GBM_IDHwt-PanCancerAtlas_PARENTS
Caption: We applied ASCETIC to the Pan-Cancer Atlas32 and the MSK-MET**4**  Supplementary Data 4
Genes (6): EGFR, MECOM, NF1, PIK3CG, PTEN, TP53

Column: 41467_2023_41670_MOESM7_ESM.xlsx-GBM_IDHwt-PanCancerAtlas_CHILDREN
Caption: We applied ASCETIC to the Pan-Cancer Atlas32 and the MSK-MET**4**  Supplementary Data 4
Genes (7): APOB, GABRA6, GRIN2A, PTEN, RB1, SPTA1, TP53

Column: 41467_2023_41670_MOESM7_ESM.xlsx-HNSC_HPV--PanCancerAtlas_PARENTS
Caption: We applied ASCETIC to the Pan-Cancer Atlas32 and the MSK-MET**4**  Supplementary Data 4
Genes (5): CASP8, CDKN2A, NOTCH1, PIK3CA, TP53

Column: 41467_2023_41670_MOESM7_ESM.xlsx-HNSC_HPV--PanCancerAtlas_CHILDREN
Caption: We applied ASCETIC to the Pan-Cancer Atlas32 and the MSK-MET**4**  Supplementary Data 4
Genes (10): APOB, CASP8, DMD, FAT1, FBXW7, HUWE1, KMT2C, KMT2D, NSD1, TP53

Column: 41467_2023_41670_MOESM7_ESM.xlsx-Hepatocellular_Carcinoma-PanCancerAtlas_PARENTS
Caption: We applied ASCETIC to the Pan-Cancer Atlas32 and the MSK-MET**4**  Supplementary Data 4
Genes (6): ALB, APOB, BAP1, CTNNB1, KMT2D, SPTA1

Column: 41467_2023_41670_MOESM7_ESM.xlsx-Hepatocellular_Carcinoma-PanCancerAtlas_CHILDREN
Caption: We applied ASCETIC to the Pan-Cancer Atlas32 and the MSK-MET**4**  Supplementary Data 4
Genes (6): APOB, CTNNB1, DMD, KMT2C, MACF1, POLQ

Column: 41467_2023_41670_MOESM7_ESM.xlsx-Lung_Adenocarcinoma_LUAD-PanCancerAtlas_PARENTS
Caption: We applied ASCETIC to the Pan-Cancer Atlas32 and the MSK-MET**4**  Supplementary Data 4
Genes (8): APOB, EGFR, KEAP1, KRAS, PTPRT, SETBP1, STK11, TP53

Column: 41467_2023_41670_MOESM7_ESM.xlsx-Lung_Adenocarcinoma_LUAD-PanCancerAtlas_CHILDREN
Caption: We applied ASCETIC to the Pan-Cancer Atlas32 and the MSK-MET**4**  Supplementary Data 4
Genes (7): DMD, EPHA5, KMT2C, MACF1, PTPRD, STK11, TP53

Column: 41467_2023_41670_MOESM7_ESM.xlsx-Lung_Squamous_Cell_Carcinoma-PanCancerAtlas_PARENTS
Caption: We applied ASCETIC to the Pan-Cancer Atlas32 and the MSK-MET**4**  Supplementary Data 4
Genes (5): CDKN2A, KMT2D, NFE2L2, PIK3CA, SPTA1

Column: 41467_2023_41670_MOESM7_ESM.xlsx-Lung_Squamous_Cell_Carcinoma-PanCancerAtlas_CHILDREN
Caption: We applied ASCETIC to the Pan-Cancer Atlas32 and the MSK-MET**4**  Supplementary Data 4
Genes (6): KMT2C, KMT2D, NF1, PIK3CG, PREX2, TP53

Column: 41467_2023_41670_MOESM7_ESM.xlsx-Ovarian_Cancer-PanCancerAtlas_PARENTS
Caption: We applied ASCETIC to the Pan-Cancer Atlas32 and the MSK-MET**4**  Supplementary Data 4
Genes (5): BRCA1, CACNA1A, DMD, RB1, TP53

Column: 41467_2023_41670_MOESM7_ESM.xlsx-Ovarian_Cancer-PanCancerAtlas_CHILDREN
Caption: We applied ASCETIC to the Pan-Cancer Atlas32 and the MSK-MET**4**  Supplementary Data 4
Genes (8): ALK, APOB, ATRX, DMD, FAT1, NF1, NOTCH4, SPEN

Column: 41467_2023_41670_MOESM7_ESM.xlsx-Pancreatic_Adenocarcinoma_PAAD-PanCancerAtlas_PARENTS
Caption: We applied ASCETIC to the Pan-Cancer Atlas32 and the MSK-MET**4**  Supplementary Data 4
Genes (6): CDKN2A, GNAS, KIF1A, RNF43, TGFBR2, TP53

Column: 41467_2023_41670_MOESM7_ESM.xlsx-Pancreatic_Adenocarcinoma_PAAD-PanCancerAtlas_CHILDREN
Caption: We applied ASCETIC to the Pan-Cancer Atlas32 and the MSK-MET**4**  Supplementary Data 4
Genes (11): APOB, ARID1A, ATM, COL5A1, FLT4, KDM6A, KMT2C, KRAS, RNF43, SMAD4, TP53

Column: 41467_2023_41670_MOESM7_ESM.xlsx-Skin_Cutaneous_Melanoma_SKCM-PanCancerAtlas_CHILDREN
Caption: We applied ASCETIC to the Pan-Cancer Atlas32 and the MSK-MET**4**  Supplementary Data 4
Genes (12): COL5A1, GRIN2A, KMT2D, MACF1, MECOM, PLCB4, PREX2, PTPRD, PTPRT, ROS1, SPTA1, TP63

Column: 41467_2023_41670_MOESM7_ESM.xlsx-Stomach_Adenocarcinoma_STAD_CIN-PanCancerAtlas_PARENTS
Caption: We applied ASCETIC to the Pan-Cancer Atlas32 and the MSK-MET**4**  Supplementary Data 4
Genes (5): ERBB4, MACF1, PTPRD, PTPRT, TP53

Column: 41467_2023_41670_MOESM7_ESM.xlsx-Stomach_Adenocarcinoma_STAD_CIN-PanCancerAtlas_CHILDREN
Caption: We applied ASCETIC to the Pan-Cancer Atlas32 and the MSK-MET**4**  Supplementary Data 4
Genes (6): APOB, DMD, KMT2C, MUC6, PTPRT, TLR4

Column: 41467_2023_41670_MOESM7_ESM.xlsx-Stomach_Adenocarcinoma_STAD_MSI-PanCancerAtlas_PARENTS
Caption: We applied ASCETIC to the Pan-Cancer Atlas32 and the MSK-MET**4**  Supplementary Data 4
Genes (5): ACVR2A, FLNA, KMT2A, ZBTB20, ZFHX3

Column: 41467_2023_41670_MOESM7_ESM.xlsx-Stomach_Adenocarcinoma_STAD_MSI-PanCancerAtlas_CHILDREN
Caption: We applied ASCETIC to the Pan-Cancer Atlas32 and the MSK-MET**4**  Supplementary Data 4
Genes (8): ARID1A, FAT1, KMT2B, KMT2C, KMT2D, MACF1, MUC6, SPEN

Column: 41467_2023_41670_MOESM7_ESM.xlsx-UCEC_CN_HIGH-PanCancerAtlas_PARENTS
Caption: We applied ASCETIC to the Pan-Cancer Atlas32 and the MSK-MET**4**  Supplementary Data 4
Genes (7): ARHGAP35, CHD4, FOXA2, PIK3CA, PPP2R1A, PTEN, TP53

Column: 41467_2023_41670_MOESM7_ESM.xlsx-UCEC_CN_HIGH-PanCancerAtlas_CHILDREN
Caption: We applied ASCETIC to the Pan-Cancer Atlas32 and the MSK-MET**4**  Supplementary Data 4
Genes (9): AMER1, DMD, FBXW7, KMT2D, PIK3R1, PTEN, SPOP, TAF1, TP53

Column: 41467_2023_41670_MOESM7_ESM.xlsx-UCEC_CN_LOW-PanCancerAtlas_PARENTS
Caption: We applied ASCETIC to the Pan-Cancer Atlas32 and the MSK-MET**4**  Supplementary Data 4
Genes (6): CHD4, FGFR2, KRAS, PIK3CA, PIK3R1, SOX17

Column: 41467_2023_41670_MOESM7_ESM.xlsx-UCEC_CN_LOW-PanCancerAtlas_CHILDREN
Caption: We applied ASCETIC to the Pan-Cancer Atlas32 and the MSK-MET**4**  Supplementary Data 4
Genes (6): ARID5B, CTCF, CTNNB1, KRAS, PIK3CA, SPOP

Column: 41467_2023_41670_MOESM7_ESM.xlsx-UCEC_MSI-PanCancerAtlas_PARENTS
Caption: We applied ASCETIC to the Pan-Cancer Atlas32 and the MSK-MET**4**  Supplementary Data 4
Genes (5): ARID1A, FAT1, KMT2B, KRAS, PTEN

Column: 41467_2023_41670_MOESM7_ESM.xlsx-UCEC_MSI-PanCancerAtlas_CHILDREN
Caption: We applied ASCETIC to the Pan-Cancer Atlas32 and the MSK-MET**4**  Supplementary Data 4
Genes (10): CTCF, JAK1, KMT2C, KMT2D, MACF1, NSD1, PIK3CA, PIK3R1, RNF43, ZFHX3

Column: 41467_2023_41670_MOESM6_ESM.xlsx-NSCLC_TRACERx-PARENT
Caption: We analyzed the data from the TRACERx research project**3**  Supplementary Data 3
Genes (19): ASXL1, ATM, BRAF, CCND1, CDKN2A, DICER1, EGFR, FAT1, FBXW7, KEAP1, KMT2D, PDGFRA, PIK3CA, PTEN, SOX2, SPEN, TERT, TP53, WRN

Column: 41467_2023_41670_MOESM6_ESM.xlsx-NSCLC_TRACERx-CHILD
Caption: We analyzed the data from the TRACERx research project**3**  Supplementary Data 3
Genes (22): ARID1B, ARID2, COL2A1, COL5A2, CYLD, DNM2, EP300, FAT1, KMT2D, KRAS, LATS1, MAP3K1, MET, NCOR1, NFE2L2, PLXNB2, POLE, PRAG1, TERT, TP53, UBR5, WRN
